Paper: PMC12322075
Source: Rummagene, which extracts columns of genes from supplementary tables. Genes are given as human symbols even where the study used another organism, and not in the table's order.

Column: 41431_2024_1765_MOESM3_ESM.xlsx-Sheet1-Gene
Genes (47): ACAN, ADAM20, AHCY, BCL9, CAMSAP3, CARMIL2, CEBPE, CTSV, CUX2, DCAF12, DDX24, DMWD, ELF1, EVC2, FTH1, HGF, HRG, ITGAX, KIF7, LATS1, LTBP3, MARK3, MC4R, MPST, MYBPC1, MYO1D, NCKAP5, NOL11, NR5A1, PDGFRB, PLXNA2, PTPN3, RASSF6, RBM12B, RPS6KA5, RPTOR, RYR1, SI, TAS2R41, TENM2, TRANK1, WSCD2, XIRP2, YARS2, ZBTB38, ZFPM1, ZNF449

Column: 41431_2024_1765_MOESM4_ESM.xlsx-table_primers-Gene
Genes (11): CARMIL2, EVC2, ITGAX, LTBP3, MPST, NR5A1, PDGFRB, PTPN3, RPTOR, TENM2, YARS2
